Paper: PMC9490111
Source: Rummagene, which extracts columns of genes from supplementary tables. Genes are given as human symbols even where the study used another organism, and not in the table's order.

Column: Table4.XLSX-string_interactions_short-node1
Caption: Click here for additional data file
Genes (190): PDE5A, UCK2, AKR1C3, DCK, IMPDH1, CTSD, FABP4, GC, FKBP1A, BACE1, FGFR1, FABP3, APCS, THRA, CA2, CCL5, BMP7, ALDH2, AGXT, KIF5B, CTSG, DDX6, NMNAT1, EPHA2, GSK3B, CTSK, RNASE2, GPI, PDE3B, GSTA1, AKT1, DHODH, HSP90AA1, CFB, BST1, RXRA, RAC2, PIK3CG, PDE4B, AHCY, FGFR2, EPHX2, ITK, MMP8, CRAT, GSS, AMD1, HSPA8, PTK2, CBR1, CDA, TGFBR1, SRC, AKR1C2, MAPKAPK2, ALDOA, HK1, MAPK14, PPARG, KIF11, DHFR, MMP13, CDK5R1, BAG1, JAK3, BCHE, MMP3, ANG, LCN2, REN, PDPK1, NR1I2, KDR, APRT, MTAP, AKR1C1, LGALS3, TGFBR2, CCNT1, CAT, PPARA, PPARD, OAT, GLRX, AKR1B1, PRDX5, ADAM17, PSPH, CSNK2A1, AR, LTF, MAPK8, MAPK1, MME, HSD11B1, ISG20, ARF1, INSR, DTYMK, EEA1, CES1, GSR, CTSB, NOS2, CYP19A1, C1R, PIM1, ACE, LCK, FGF1, NR3C2, APOA2, PDHB, PGR, TYMP, CDK2, ADH1B, RBP4, LDHB, CMA1, RAB5A, MET, MDM2, CDK6, CYP2C9, RHOA, PAK6, EPHB4, CASP7, IGF1R, SOD2, ESR2, ICAM2, DAPK1, HMGCR, IGF1, CCNA2, BIRC7, HCK, F10, PKLR, NR1H3, NOS3, ACE2, PLAU, ANXA5, MMP12, ARHGAP1, PTPN1, ELANE, F2, MTHFD1, CHEK1, SERPINA1, PLK1, MMP7, PTPN11, DUSP6, PNP, CTNNA1, PPCDC, NR1H2, MMP9, MAPK10, PDE4D, ADH5, SHMT1, ADH1C, HSD17B1, ME2, EGFR, CASP3, KIT, DPP4, GLO1, ALB, TYMS, HDAC8, CHIT1, RAB11A, PRKACA, BCAT2, JAK2, PLG, GSTP1, THRB, ACP3, ESR1, FABP5, ADK

Column: Table4.XLSX-string_interactions_short-node2
Caption: Click here for additional data file
Genes (179): SHBG, LCN2, CASP3, PLK1, PGR, NQO1, FGFR2, HK1, PNP, TTR, GLO1, EGFR, RNASE2, RTN4R, SYK, SORD, CTNNA1, JAK3, AR, APRT, ESR1, CES1, PRKACA, PARP1, HSPA8, MTAP, BAG1, CAT, PDK2, MMP7, PYGL, PDE4D, AHCY, DCK, GLRX, ALB, RAB5A, DPP4, F2, FABP5, ELANE, MMP9, PPARG, PLA2G2A, TGFBR2, PSPH, RXRA, GSTA1, MMP13, MAPKAPK2, CHEK1, PTPN1, IGF1R, DHODH, PTK2, HINT1, MET, MIF, JAK2, HCK, SRC, ANXA5, KIF5B, IMPDH2, MAPK8, LGALS3, UCK2, SRM, KIF11, PLG, PPARA, CCNT1, CBR1, XIAP, CDK6, THRA, TYMP, IGF1, NOS2, MMP3, F7, CCNA2, CTSD, PDPK1, FGFR1, SHMT1, KDR, UMPS, HSP90AA1, NMNAT1, TNK2, TPH1, PTPN11, PKLR, CRAT, LDHB, AZGP1, TYMS, TGM2, APOA2, BACE1, GPI, RNASE3, THRB, RAB11A, CTSK, PGF, NOS3, FKBP1A, SELP, RHEB, ARHGAP1, REN, NR1H3, RHOA, TGFBR1, CDK5R1, EPHX2, STAT1, CDK2, STS, MDM2, ALDH2, PIK3CG, AKR1C3, MME, NCS1, PDE5A, FGF1, CASP7, GSK3B, LYZ, EPHA2, HSD17B1, SOD2, MTHFD1, HEXB, SERPINA1, FOLH1, PAK6, MAPK10, RAC2, ADK, ADH1C, PAH, TPI1, DAPK1, BCHE, CFD, AKR1C2, ME2, NR3C2, PPARD, PPIA, PDE3B, GSS, LCK, RBP4, GSR, MAPK14, PIM1, MAPK1, GBA1, CYP19A1, KIT, PDE4B, C1S, VDR, PDHB, MMP8, NR1I2, PLAU, ITK, CMA1, GSTP1, PRDX5, ESR2, DHFR, INSR

Column: Table1.XLSX-Sheet1-Drug_targets
Caption: Click here for additional data file
Genes (287): MET, EGFR, ESR2, CFD, BAG1, CDK6, AGXT, IGF1R, TGFBR2, CRAT, CCL5, CA1, CFB, HSD17B1, SOD2, AMY1A, ARSA, GC, AMY2A, TNK2, AHCY, BST1, CDK5R1, DHFR, HMGCR, SYK, NUDT9, MMP8, PIM1, PCK1, PLA2G10, NR3C2, CDK2, RXRA, ISG20, MTHFD1, ESRRG, MMP9, PTPN1, GLO1, PLG, OAT, NOS2, RAC2, PSPH, RNASE3, FGFR1, NOS3, CTSD, IMPDH1, PDK2, GSS, SHBG, ME2, SRM, DPP4, PTK2, FCAR, HSP90AA1, TPH1, PGF, VDR, MMP7, CTSS, PRKACA, APOA2, PPARD, GNPDA1, GPI, NQO2, AKR1C3, GSK3B, FHIT, MDM2, SORD, GALE, LCK, MMP3, CTSG, EPHB4, ANG, SELP, LTF, JAK3, FGFR2, SNRPA, MAN1B1, FABP4, LGALS7, ANXA5, LDHB, RBP4, CBS, ADH1B, UCK2, ICAM2, CPB1, RHOA, KIT, HSD17B11, DAPK1, ALDH2, GBA1, PIK3CG, FABP5, CTSB, THRA, GSTP1, DTYMK, ACE2, SHMT1, AKR1C1, HEXB, BMP7, SULT2A1, ACP3, FAP, FGF1, NCS1, FKBP1A, CES1, CTSK, BCAT2, NQO1, EEA1, MME, AZGP1, SULT2B1, OTC, KIF11, RHEB, PDE4D, C1S, B3GAT1, MAPK10, REN, PAPSS1, CBR1, CAT, CA12, PTPN11, MAOB, PDE3B, PNP, MMP12, DUSP6, GSTA1, ATOX1, HAGH, EPHX2, ADAM17, LGALS7B, PAH, F7, CTSV, ADH5, TYMS, HDAC8, ARHGAP1, SERPINA1, F2, PCMT1, LTA4H, FNTA, C1R, RIDA, PPCDC, IMPA1, HSPA8, AMY1C, PKLR, PGR, HINT1, CSNK1G2, RTN4R, PDHB, NR1H3, PLK1, MAPKAPK2, CHEK1, TPI1, STS, HK1, ELANE, ADK, APRT, HADH, APCS, F10, GATM, ALB, CMA1, CCNA2, KYAT1, PDE5A, NR1I2, PLAU, LGALS2, HSD11B1, TGM2, AMY1B, ARF1, TYMP, TGFBR1, CYP19A1, CASP7, YARS1, RAB5A, LCN2, GSR, FOLH1, PDPK1, NR1H2, INSR, LYZ, PLA2G2A, EPHA2, MIF, BIRC7, AKR1C2, IGF1, CA2, IMPDH2, CDA, REG1A, GSTA3, CSNK2A1, GLRX, CCNT1, PAK6, CHIT1, NPR3, PNPO, RAB11A, ALDOA, SRC, NMNAT3, RNASE4, KDR, PDE4B, KIF5B, ACE, DHODH, FABP3, STAT1, HCK, PRDX5, MAPK14, AMD1, MTAP, MMP13, CLK1, TGM3, DCK, NMNAT1, THRB, XIAP, PPARG, AKT1, CYP2C9, UMPS, SELE, TTR, LGALS3, MAPK8, AKR1B1, ADH1C, PPARA, RNASE2, AR, TREM1, GALK1, ITK, CASP3, CTNNA1, MAPK1, BCHE, PARP1, PYGL, BACE1, PPIA, JAK2, GSTT2B, C8G, ABO, ESR1, DDX6

Column: Table5.XLSX-score3-name
Caption: Click here for additional data file
Genes (17): EGFR, MAPK1, MAPK8, PTPN11, PTK2, MET, SRC, AKT1, PRKACA, ESR1, RHOA, HSP90AA1, MDM2, IGF1, JAK2, CASP3, STAT1

Column: Table3.XLSX-Drug_Disease-Drug-Disease_targets
Caption: Click here for additional data file
Genes (253): OAT, PDE4B, CMA1, TPH1, RAB11A, AMD1, STS, MMP9, IGF1, PAK6, CCNA2, GPI, ADK, CDA, NR1I2, EPHX2, THRB, MTAP, INSR, RAC2, ACP3, PLA2G10, PRKACA, PKLR, MAPK10, CCL5, ADAM17, VDR, PGR, AHCY, BIRC7, IMPDH1, CDK6, F7, PNP, ANG, IGF1R, HSP90AA1, CA12, RTN4R, LGALS3, SHBG, BAG1, DHFR, KDR, CA1, REN, SNRPA, PDE5A, BCHE, AKR1B1, CASP7, PPIA, MAN1B1, CTSD, PGF, EPHA2, ESR1, LGALS2, C8G, FABP3, SORD, NQO2, ALDOA, GSTA1, ACE2, FGFR1, MMP8, ALB, KIT, CBR1, TGFBR2, CRAT, FAP, KIF11, FHIT, CLK1, PPARD, BACE1, FCAR, CHEK1, PTPN1, DPP4, GLO1, TYMS, GBA1, TGFBR1, NR1H3, CTSG, HK1, HCK, ARSA, GSR, LYZ, DAPK1, SOD2, HADH, EEA1, CFD, MMP13, PYGL, MMP12, RXRA, MME, ME2, C1S, CDK2, IMPDH2, NQO1, HSD11B1, SYK, DTYMK, AKR1C1, PIK3CG, AR, LCN2, CCNT1, ABO, PPARA, PRDX5, CFB, CHIT1, RHEB, TTR, CBS, ANXA5, FOLH1, CES1, MAPK8, NMNAT1, UMPS, PARP1, BST1, PDPK1, CTSB, RAB5A, PPCDC, SRC, CSNK2A1, AGXT, NR3C2, DCK, FABP5, PSPH, MMP7, ADH1C, AKT1, APRT, MAPK14, MTHFD1, THRA, PLK1, FGF1, STAT1, ELANE, GALK1, CASP3, ALDH2, BCAT2, SELP, DUSP6, B3GAT1, HMGCR, PDHB, NOS3, RHOA, ISG20, MAPK1, BMP7, XIAP, YARS1, CTSK, JAK3, ADH1B, MET, CYP19A1, EGFR, PDE3B, TNK2, AKR1C2, HSPA8, TGM2, PPARG, ARHGAP1, PLA2G2A, MAPKAPK2, F2, MDM2, PDE4D, APCS, PDK2, PAH, PCMT1, ITK, KIF5B, PTK2, ESR2, NR1H2, LCK, LDHB, RBP4, ATOX1, C1R, ARF1, FABP4, GSTP1, TREM1, ACE, AZGP1, PLAU, GSK3B, LTF, SRM, HSD17B1, LTA4H, PIM1, EPHB4, APOA2, TYMP, GLRX, RNASE3, HINT1, CDK5R1, AKR1C3, MMP3, MIF, GC, SELE, JAK2, ICAM2, UCK2, ADH5, DDX6, NCS1, NOS2, PTPN11, F10, GSS, FKBP1A, CA2, NPR3, HDAC8, RNASE2, SERPINA1, CAT, CTNNA1, FGFR2, PLG, DHODH, SHMT1, HEXB, CYP2C9, TPI1
